Gene lists read by software from the paper's tables and supplementary files (Rummagene). Names were converted to human gene symbols, whatever the organism studied; row order is not kept.

Genes (10): FKBP15 MYBPC1 ACTA1 NDUFB4 GAPDH MB CKM MT-ND4 ERICH1 TTN
Column: 13395_2015_59_MOESM1_ESM.docx-0-Supplemental_table_1_The_10_most_stably_expressed_genes_across_872_HG-U133_2_arrays_run_on_skeletal_muscle_samples_after_correction_for_study_effect
Caption: From ArrayExpress [**1**]  FigureS S1-4 and Table S1 (DOCX 385 kb)

Genes (915): ASS1 ORC4 TSEN15 PRPF19 INTS3 MAN2B2 IMPDH2 TPPP3 MAP1LC3C MYOM1 CACNG1 ATP5MC3 MCM6 C6orf136 LRP1B CEP350 SOX21 EIF3B SIGLEC7 PDZD11 RSBN1 ARRB1 ZDHHC24 KRTAP5-9 AMELX CREB3L1 KHDC4 HAPLN1 MDC1 CSF1 CCNK MMD BICRA CLYBL FICD PSMD4 NOCT ATXN1 ATG4B RPS27L SCAF8 FOXC1 PDGFC YY1 AAMP ACHE RABGAP1 ADAMTS2 C19orf12 MAPRE2 KANSL3 TMEM74B LYVE1 U2SURP APBA1 EIF5A ARHGEF11 SRSF7 MS4A4A GBP2 CCDC51 KIF22 FAM171A1 PUM2 PRADC1 POMT1 PRAF2 MAN1B1 NUAK1 FGGY MPHOSPH10 PDHB KLK7 GGA1 GNPTAB BRD9 SIDT2 SCN4B ELL ING3 MYCBP2 TCERG1 COX4I1 EPB41L3 XRCC2 AUTS2 PRDX6 TMIE FARS2 ECHDC2 ASH1L COA1 PPIF NEU3 RNF144A RAB3GAP1 MIER2 TMEM254 SLC12A2 SNRNP70 TSC22D1 RNF121 ADAP1 KCNJ16 VIPR1 AK1 TLR4 PRNP IDH3A ZNF16 OLIG2 SLC25A46 PLAG1 TFDP1 USP22 PPP2R2D TUBB4A UCHL1 MASP1 HNRNPH2 TGFBR2 ATRN MTCH1 GGCX IER5 ACTG1 PRDM11 WARS1 SRPK3 BOLA1 MRPL48 NCK1 USP3 FAM76A CHCHD10 CGGBP1 SLC6A13 AKR1C3 SLC28A3 UNC13C NPTX1 TENT4A TM2D3 DECR1 NUCLEOLIN PACSIN2 SLC16A3 TRMT112 PCBP2 ADAMTS1 UQCR11 CCNL1 TRMO CBX7 NOL3 BMP1 APOO NISCH SEZ6L GRM2 MAPKAPK2 RXRG MICALL1 POSTN STUM SFXN4 TMEM242 C3 TOR4A MRS2 KCNIP1 DYNC1H1 LGR5 CADM2 SAFB2 TM9SF4 PDE7A ANKRD27 DISP1 UIMC1 TBL1X PHF20 VPS26C PDHX CAMSAP1 EXD2 FRAT2 NAT2 SORBS2 IGF1R ZNF264 GOLPH3L DDX42 NFS1 SLC16A2 GADD45A CEBPB VPS39 C1orf56 PECR UQCC6 SNCG APOD HMGXB4 MYOM2 HCN2 ADH1B ITGA2 NDUFS3 GP9 GPR143 AFM SDCBP PIK3R1 CCT6B CSH2 TJP2 IL18 LCP1 PSMB1 TOMM40L SDHAF1 BTN3A1 RBM6 CCT8L2 SLC5A6 IRS2 SSRP1 SRSF6 FGFBP1 RAD51C GPR31 MICOS13 PTPRA MAP4 PSME3 PPP1R16B NSFL1C NECAB3 CASC3 TCF25 CD5 CELF1 CALU ZNF354A GREM1 MAPKAP1 NCAPH NDUFAF5 PCDHB11 GLG1 RNF208 PACSIN3 ZNF227 SIRT5 ISOC2 MKKS SOS1 PIGR CTNNA2 SART3 OVGP1 ABLIM2 DBP SLC29A3 DDX24 XPO6 NT5C2 ENDOG GTF3C1 NYNRIN RIC8B KIR3DL2 NPPA DCUN1D2 CMC2 ALAS1 CD83 SLC25A11 PAF1 DSCAM CES2 ADAR MARF1 LYPLA1 SLC25A15 SULT1A2 ELOA USP20 SLC7A2 DUSP3 DDB2 CLTA RETREG3 RARG CYRIA RFTN1 PRMT2 GADD45G DXO NBAS UROD ST3GAL5 MTHFSD DNAJC8 NFKBIA NAP1L1 RBM28 WDR6 GOT1 ETHE1 SLC7A6 SZRD1 PILRB THAP8 YBX2 PMFBP1 ARMCX4 ADRA1A NR4A2 UPK3A UQCC1 PRR36 ADI1 PHC3 BLCAP JUN BANP SAP30BP ZMAT5 C1orf216 WIPI2 WDR77 CLK2 NAAA RPA1 ALOX5AP CRADD MYBPC3 AKAP7 ABRA VPS13A TIMCC FBXL3 H2BC12 DTNA C1QC TSR2 ZNF253 ZNF415 KLF11 HTR5A DAAM2 SPRY4 SPATS2L AKR7A2 DCLRE1B PAPOLG HNRNPM H6PD COQ9 HACD1 HECTD4 FMO1 TMEM87A MTERF4 RBM22 ELAC2 HMOX2 DUS1L ARFGAP1 PLCL1 ZC3H13 ZNF136 TSNAX S100A4 ATG2A CLK4 HCN1 HSPA1A SPOCK1 DDAH1 PNN ATP5MJ VEGFD ANKRD55 ACOX2 NNT MTMR4 HPRT1 SYNGR1 MTCH2 RGP1 NXN FOSL1 SYNPO THYN1 MSANTD2 CLIC6 SLC38A3 MKRN1 A1CF UCHL5 CD163 TRPC4AP INPP5K PAXIP1 ADAMTS5 COX5B FHOD1 TMC5 EPHX1 NUCB1 SNF8 MRPL34 OPN3 TSLIG2 CMTR1 TALDO1 POP7 DNM1 PSMD11 NPRL2 MEFV ABCC5 MCC INTS1 NOSIP DLG5 SLC16A10 MARCHF8 HDAC4 HNRNPH3 LGI1 DHX32 BTF3 DAZAP2 MS4A6A RPL22 ETS2 YTHDF1 RHBG HOXB3 OXSM CSE1L EIF2B5 DLAT PI4KA GPX2 SERPING1 MIMS1 OTUD1 CADM1 MT1F CRIM1 HOXA11 SLC7A4 TMEM184C GAK RAB3A TEF CCR10 KAT6A ACAP1 MT3 KLF10 TTC13 CDK5 ZNF638 CTNNA1 PIP5K1A LRRC47 COX10 GDF3 ECSIT KLHL27 RBM10 SAE1 TRIM8 NELFE TCTA CHCHD7 TSLP NFIL3 SERF2 ZNF81 RALB GRHPR C1QA SLC1A5 RFXANK ABLIM1 ASCL1 WDR12 HCCS EIF4EBP1 CLSTN1 ZNF609 ZDHHC7 DNPH1 ARGLU1 KDM7A NAE1 TTLL1 PPP6R2 NACAD SEZ6L2 ALPK3 KARS1 ITGA6 NFATC2IP RNF130 CIC CER1 ZNF76 MLLT10 GRAMD2B NTSR2 PNMT TOM1 ATP6V1E1 DGKD CPTP FIBIN CD2BP2 TEX2 NR2C2 FAM168B NT5E GTF2B ZNF263 MRPL57 KLK13 MAPRE3 FARP1 RTN3 DNAJC4 POLR3K UQCR10 DACT1 MPC1 ZNF134 SLTM MTSS1 ADM SAT1 GABRA4 ANP32B NUP43 KIAA0513 NUDT1 SH3GL1 RAX MORF4L2 BSG CLTCL1 DNAH3 RABGGTA CTNNBIP1 ABI2 MLF1 SNRPA GANAB MED28 BPHL SLC35D1 COX7C TSPO2 SEC24C HNRNPK TECPR2 GID8 CDC42EP3 CROT CSDE1 WDR45B NENF BUB3 HINFP TENT5A ARHGAP33 MRPL4 MDH1 HSF1 CPED1 NRP1 TMEM88 FUT6 ATG12 PDHA1 GPC4 DNAI1 PTBP1 SLIT2 DDX5 MEGF9 MAP4K3 CNTFR SON ICOSLG GSTM4 TTI2 NFRKB GLRX2 MECR IRX4 SLC7A8 TREM2 DERL1 FOXO1 HNF4A THNSL1 MARCHF3 PRKAG1 GAPVD1 NXF1 GOT2 WIPI1 LHPP GABBR2 ECHDC1 LTBP3 DMRT2 TAC3 NDEL1 PHKA1 RBP1 IFRD1 RADX PPIC LTBP2 PLA1A LRCH1 TLR8 RBM15 RAB38 WSCD1 RNF123 MCOLN1 SF3B2 IK MYL10 LIAS ZSCAN31 YTHDC1 SIRT4 C3orf18 KLF4 KLK12 PMP22 DNM1L EXOC7 HMGB2 BNIP1 GLUL FNDC4 GNPDA1 CORIN USP1 ARHGAP10 SLC22A14 HYAL1 YPEL5 TFRC PPP6R3 AMOTL2 FASTKD1 ITGB6 ZBTB20 BLVRA NUSAP1 PIGA NAT10 DCN FOXN3 PRKRIP1 CELF2 KRAS GLIS3 MTOR SV2B KLF5 SNX13 FANCE MYL6B PFKFB1 KDM3B FOLR1 ATP5MC1 ABCA8 GARRE1 PKIG SORBS3 BRD3 PLA2G4C PDSS1 PCNT SH3BP5 FAM53C HERPUD1 H3-3B SYT2 FUBP1 SRSF5 NMNAT1 MLEC ADGB CAMLG HOXB2 C1orf35 SOCS2 SRRD AHNAK LCMT1 PXDC1 AKAP12 TBC1D5 GPX7 CCN5 SHC2 IFIT2 ZNF266 MT2A ZFP36 ARFGAP2 FEZ2 SEC16A PRDX2 ERCC6 PLA2G2E DMAC2 CACNB1 ZCCHC2 LMO3 TARDBP RBPJ MINDY3 LAMP1 FIG4 TRAK1 ZHX3 VSIG4 ABCA5 MYBBP1A GNL2 CLTC TUT1 SPAG6 TRIM69 TBC1D1 F7 SEMA6A DIPK1A VEGFB TMT1A FOXO3 PLGRKT LUC7L3 GCN1 EDN3 SNW1 PDP1 VLDLR SFPQ EXOSC10 CACNA1E HTT IRF1 EIF3D VASP CKMT2 LONP1 LUC7L2 BCCIP UPF2 MESP1 SMG7 RUFY1 DNAJB2 SCTR ZDHHC3 MFGE8 TATDN3 PLAUR ST6GALNAC2 STAT5A CCDC28A FBXO42 SUGP1 EHD3 LLGL1 BAD CEP170B IP6K2 DHX57 SGSM2 CREB3 CIRBP TPI1 DDX46 RHOD TAOK1 CPSF7 MTARC2 FAM162A NUDT9 HYAL4 GDI1 DDX3Y KAZALD1 AXIN2 HMBS PSPC1 DUSP1 MYD88 PI4K2B CDO1 ZNF274 TUT7 ATXN7L3B MBOAT2 CRABP1 ZC3H4 COX7B ALS2CL PROSER1 ZNF839 CTXND1 VCPKMT DDX54 UQCC5 SIRT1 PADI2 TNS3 TMEM59L PTPRB LRRC8D NSMCE1 SKAP2 H2BC15 EXTL1 GPR15 MIS12 NR1D1 XPC LYL1 PIEZO2 DEXI ACOX1 P2RY1 RGS3 RBM5 C1S MIPEP C9orf85 MMP19 USP6 DECR2 UBA2 NEUROG1 ILKAP TFF1 THAP7 ILF3 VTI1B PSMD5 TREML2 ANTXR2 CLPTM1 CTSF MPPED2 PAMR1 TOP3B STRA6 NOL9 ABCA4 C1R TGFBR3 YY1AP1 ALAD SLCO2A1 SF1 MAP3K7CL PGC BCS1L NUP85 FHIT FOXRED1 TIGAR AIFM1 CA4 IFT88 MAGED1 CA5B PPDPF ATPAF1 PFKFB2 PTPN14 RBM3 NUP98 ATP5F1C AFTPH IL15 NIT2 NUDT6 UBE2O CYB5R3 EIF4G2 MAGED2 PTGES2 RLBP1 FAM13B CFD ZNF32 NUDT22
Column: 13395_2015_59_MOESM2_ESM.xlsx-Sheet1-ENSEMBL_ID
Caption: increasing gene expression with age. For the full list of 957 genes, see Table S**2**  957 genes significantly associated with age across 340 samples (XLSX 257 kb)

Genes (923): WDR6 PTPN14 HMOX2 MTMR4 MIER2 USP6 IFIT2 PPIF DCLRE1B XPC FEZ2 RBM6 VTI1B IFRD1 KARS1 IK SH3GL1 NTSR2 SLC25A15 LCMT1 FOXRED1 PRADC1 ATG4B KLF5 PIEZO2 MYCBP2 SV2B GANAB SOX21 NAAA AKR7A2 FOSL1 MYL10 SLC7A6 ADAP1 TOP3B DAZAP2 MINDY3 TSC22D1 TPI1 SON NPPA COX7B SRSF7 GPC4 LYPLA1 UQCC1 MYOM1 RAB38 A1CF SCAF8 MICALL1 RSBN1 NDUFAF5 RBM28 TSNAX SH3BP5 STRA6 WIPI1 SNRPA SEC24C GOT2 TOMM40L KLF11 SCN4B RBP1 GRM2 LYVE1 PILRB TRMO TMT1A ZHX3 ZNF839 F7 DHX57 CA4 PDSS1 NEU3 TPPP3 NUDT22 SLC35D1 DDX5 UROD APOD SF1 DIPK1A PFKFB2 ZBTB20 OPN3 RBM5 ANTXR2 HMGXB4 UBE2O ATXN7L3B CAMSAP1 MTHFSD BPHL MRPL57 NXF1 EXTL1 SLC28A3 OTUD7B COX4I1 NFKBIA DSCAM APBA1 PFKFB1 MLF1 SLIT2 PLCL1 CELF1 TRIM69 POSTN PDE7A RALB PTPRA ATP6V1E1 LAMP1 DNM1 GADD45G MIMS1 YY1AP1 INPP5K RBM22 GADD45A SYNRG PTGES2 APOO CAMLG NPRL2 PI4KA HECTD4 FNDC4 CPSF7 PRDX6 PHC3 MARCHF8 BRD3 PLA1A CFD CLIC6 POLR3K ZNF117 LTBP2 ATG12 CGGBP1 ERCC6 HOXA11 SORBS3 SNW1 PPDPF KIF22 DDX46 MAP3K7CL HYAL1 HCN1 RNF208 PPP2R2D ANKRD55 SNX13 DERL1 LGR5 TTLL1 NDEL1 PLAUR OTUD1 PTBP1 HNRNPH2 MMP19 PDGFC UNC13C CHCHD10 DECR1 MAPKAPK2 MYD88 CELF2 LRRC47 HNRNPM TCTA ST3GAL5 KDM7A ZSCAN31 RNF121 DBP CD83 TMEM59L SRSF6 NAE1 FRAT2 CSE1L THAP7 ACAP1 KLHL27 MBOAT2 VPS13A CACNA1E AKR1C3 YTHDC1 PRKAG1 MAGED1 SNF8 CRIM1 CSDE1 FOLR1 BCS1L CACNB1 DUSP1 SLC25A46 DDX42 VCPKMT MS4A6A FBXO42 FAM171A1 NFS1 RGP1 NEUROG1 TM2D3 BMP1 GNL2 TGFBR3 DDX3Y AUTS2 RBM10 NYNRIN MAN2B2 ANP32B GPX7 ABLIM1 PPP1R16B RPS27L FARS2 PIGR FIBIN MSANTD2 VASP CBX7 TRMT112 ASCL1 ZC3H4 RAB3GAP1 PRNP DLG5 USP20 WDR45B MARCHF3 CTNNA1 EIF3B THYN1 HACD1 SHC2 TBC1D1 UCHL1 PDHA1 SLC12A2 FARP1 ALAD CEP350 ZNF16 ICOSLG SCTR TECPR2 DNPH1 VEGFD TMEM88 AMELX EXOC7 ITGA2 VIPR1 ABRA TUT7 SLC16A10 MRPL4 ADAMTS1 SSRP1 RABGGTA EDN3 HSF1 H2BC12 CES2 TEF TRIM8 NISCH PNMT PPIC TMEM184C CCR10 MT3 NXN SZRD1 TENT5A ATP5F1C AHNAK MT2A PLGRKT TRAK1 XRCC2 HYAL4 CLTC KIAA0513 KAZALD1 ATXN1 MYO19 SEZ6L MLLT10 MTARC2 NMNAT1 RBM3 YPEL5 C6orf136 PLA2G4C PNN EIF4EBP1 AKAP12 CLTA NFATC2IP PAXIP1 ZFP36 MECR LHPP NENF TTC13 LYL1 GNPDA1 GLRX2 FAM168B USP3 VEGFB ISOC2 NIT2 HNRNPH3 YBX2 SF3B2 MCOLN1 TIMM23 SEMA6A TCERG1 TENT4A SULT1A2 SLC16A2 COX5B HCN2 DNAJB2 RBPJ RHBG GPX2 DACT1 FHIT DUS1L PDP1 SRSF5 MDC1 PSMD11 HCCS NT5E STAT5A PSPC1 VLDLR DECR2 ARFGAP2 NOL3 TFDP1 RNF144A ARGLU1 ALAS1 SRRD MMD CCT8L2 ZMAT5 DEXI SEZ6L2 TJP2 TCF25 GLUL UQCR10 PRDM11 CIRBP PPP6R2 MAP4 ABI2 SEC16A OXSM TRPC4AP CMC2 PSMD4 CORIN BAD EPB41L3 DTNA ZDHHC3 IP6K2 DDX24 TBL1X CCNL1 GPR15 NUP85 PMP22 CMTR1 TMEM74B C1R PAPOLG LMO3 HAPLN1 CA5B TSLP TNS3 HOXB2 CD163 GCN1 NUDT6 JUN SIRT1 CCN5 SAT1 DNAJC4 PADI2 MEGF9 PECR SAP30BP PRKRIP1 ATP5MJ TATDN3 C3 ARHGAP10 CSF1 AAMP TSLIG2 SLC16A3 UBA2 ZNF609 NDUFS3 AFTPH RHOD CCNK GGCX SORBS2 NFIL3 H3-3B NPTX1 CCDC28A NR4A2 KLF10 RAX SLC7A4 SMG7 CIC NUDT9 AK1 EXD2 CPTP FHOD1 ZNF263 HMGB2 BLCAP SAE1 MORF4L2 EIF3D TALDO1 TLR8 FUBP1 DMAC2 CD5 AXIN2 LUC7L3 YY1 STUM MICOS13 ZNF8 ZDHHC24 CYFIP1 MTCH1 SIRT4 COX10 PDZD11 NUCLEOLIN TOM1 KRAS PMFBP1 ACOX1 CCT6B KCNIP1 PSMD5 NECAB3 ZNF76 MYOM2 EPHX1 UPK3A LTBP3 PRPF19 CHCHD7 ILF3 MTOR SLC5A6 CRABP1 GSTM4 ECSIT SOCS2 PRMT2 NCK1 KLF4 ZNF266 MAP1LC3C MCC PUM2 AFM FOXO1 NR2C2 SDCBP FAM76A SRPK3 ATP5MC1 SLC29A3 DNAI1 IL15 CREB3L1 C3orf18 GPR143 ACOX2 SFXN4 FAM53C RFTN1 PTPRB CSH2 FOXN3 MAN1B1 C19orf12 KLK12 DUSP3 DYNC1H1 INTS3 KANSL3 ZNF32 SFPQ WIPI2 COQ9 COA1 SPOCK1 RTN3 CLTCL1 SYNPO FIG4 SAFB2 BSG SKAP2 ETS2 WSCD1 CLK2 VPS39 KLK13 SERF2 NUP43 KRTAP5-9 SLC7A8 DLAT CRADD GDF3 MRS2 ALOX5AP GID8 HNF4A HDAC4 NBAS RNF123 CKMT2 SRSF8 ETHE1 SART3 DCN HTT DCUN1D2 GTF3C1 SLC1A5 MAPRE2 AMOTL2 RBM15 INTS1 VSIG4 TUBB4A NUCB1 TMEM242 UPF2 FOXO3 ZNF81 GTF2B S100A4 RXRG HNRNPK TLR4 RUFY1 LGI1 FUT6 MFGE8 CTNNA2 RAB3A PROSER1 ABCA4 PCNT PRDX2 SUGP1 DNAJC8 KAT6A U2SURP NACAD EIF5A IER5 HINFP ENDOG PIK3R1 PI4K2B BOLA1 NAT10 C1orf35 AKAP7 SLC7A2 TREM2 PAMR1 CTSF ECHDC2 TEX2 ABLIM2 ARFGAP1 SPATS2L SERPING1 ELL TIGAR NFRKB MTCH2 PLA2G2E ADAR NAT2 DHX32 CCDC51 TUT1 FGFBP1 GABRA4 PCDHB11 DNAH3 NCAPH SLC22A14 TBC1D5 CYB5R3 GGA1 UCHL5 C1orf56 BTF3 ZDHHC7 GBP2 GPR31 MCM6 MPHOSPH10 BANP ASH1L CYRIA ARMCX4 GGNBP2 ELAC2 ACTG1 HSPA1A ADH1B ECHDC1 RAD51C NOL9 GP9 EXOSC10 ARRB1 AIFM1 MIPEP CTNNBIP1 BRD9 MPC1 LUC7L2 LLGL1 PIGA CADM1 MYL6B ADAMTS2 ADGB SLTM FICD TGFBR2 BLVRA DDAH1 PRAF2 TSR2 NUAK1 CLK4 PXDC1 DXO PPP6R3 IGF1R TTI2 CPED1 WDR77 ACHE CD2BP2 FANCE ITGA6 POMT1 SIRT5 C9orf85 C1orf216 UQCC6 USP22 FAM162A TMEM254 LRP1B LRRC8D IRF1 SLCO2A1 MYBPC3 GRHPR TMC5 RPA1 ZNF134 RARG NUP98 ALS2CL ZNF354A ASS1 CLYBL ZNF638 CER1 OVGP1 THAP8 SNRNP70 GLIS3 BCCIP PHF20 MAP4K3 ILKAP ZNF274 TREML2 PKIG FMO1 IL18 MAPRE3 SOS1 GAK ING3 CDC42EP3 PGC SYNGR1 ATG2A IRS2 ADAMTS5 MRPL34 USP1 LCP1 HOXB3 KLK7 DMRT2 GARRE1 KIR3DL2 NOCT ADM GRAMD2B IMPDH2 NSFL1C LRCH1 ARHGEF11 IRX4 RADX MAPKAP1 THNSL1 SYT2 ORC4 MIS12 HERPUD1 DISP1 KHDC4 CROT PACSIN3 PAF1 PCBP2 DAAM2 EIF2B5 UQCC5 CDK5 RIC8B FAM13B MDH1 TFRC NSMCE1 ANKRD27 DGKD PACSIN2 ZNF253 BNIP1 MLEC BTN3A1 VPS26C MTERF4 DNM1L PHKA1 TFF1 RGS3 IDH3A GOLPH3L C1QA WARS1 LIAS BICRA GABBR2 YTHDF1 UIMC1 POP7 PDHX TOR4A TSPO2 HPRT1 P2RY1 ELOA SDHAF1 MASP1 CNTFR PSMB1 CACNG1 FASTKD1 PIP5K1A ATP5MC3 SLC6A13 COX7C ST6GALNAC2 KCNJ16 MRPL48 MS4A4A ADI1 TARDBP NAP1L1 MTSS1 ZNF264 TAC3 WDR12 RABGAP1 RLBP1 MEFV SLC38A3 HTR5A LONP1 GNPTAB DDX54 ABCA5 CREB3 NR1D1 ABCA8 NT5C2 PDHB SIDT2 MESP1 RNF130 ZCCHC2 SNCG MKKS FOXC1 CALU CEP170B NUDT1 ATRN SLC25A11 RETREG3 MARF1 ADRA1A ZNF415 ZNF136 GREM1 MT-ND5 GLG1 FBXL3 HMBS ZC3H13 TIMCC NELFE SPAG6 CLSTN1 NNT GDI1 RPL22 GAPVD1 H6PD MED28 CADM2 SGSM2 C1S IFT88 PSME3 UQCR11 ARHGAP33 PLAG1 KDM3B EHD3 OLIG2 CEBPB NRP1 ATPAF1 GOT1 DDB2 MKRN1 NUSAP1 BUB3 ALPK3 TAOK1 RFXANK ITGB6 EIF4G2 CASC3 CDO1 H2BC15 TM9SF4 MAGED2 MT1F C1QC FGGY SPRY4 NOSIP TMIE ZNF227 ABCC5 XPO6 MPPED2 MYBBP1A TMEM87A CLPTM1 TSEN15 SIGLEC7
Column: 13395_2015_59_MOESM2_ESM.xlsx-Sheet1-Gene_symbol
Caption: increasing gene expression with age. For the full list of 957 genes, see Table S**2**  957 genes significantly associated with age across 340 samples (XLSX 257 kb)

Genes (21): PHF20 SOCS2 IP6K2 FEZ2 CPSF7 CALU ABRA SLIT2 DNAJB2 ANKRD27 MPC1 NT5C2 MESP1 DMRT2 FAM53C ITGA6 DGKD SLC16A10 DDX24 PAF1 TMT1A
Column: 13395_2015_Article_59.nxml--Gene
Caption: with information on VO2MAX, we find 39 genes associated with physical capacity (FDR < 0.0**5**)  Of the 957 aging genes, 21 were significantly associated with physical capacity across 116 samplesSOCS2SLC16A10METTL7ACALUFEZ2DMRT2ITGA6MESP1IP6K2ANKRD27MPC1PAF1SLIT2DDX24FAM53CCPSF7DGKDPHF20ABRANT5C2DNAJB2

Paper: PMC4600214
